Gene lists read by software from the paper's tables and supplementary files (Rummagene). Names were converted to human gene symbols, whatever the organism studied; row order is not kept.

Genes (13): KITLG, CCL2, IL2, IL15, HGF, IL9, MIF, IL3, CXCL12, IL7, CXCL11, IL18, CXCL10
Column: 1414-431X-bjmbr-57-e13468.nxml-Table_3-Cytokines

Paper: PMC11136481
